Paper: PMC11266065
Gene lists read by software from the paper's tables and supplementary files (Rummagene). Names were converted to human gene symbols, whatever the organism studied; row order is not kept.

Column: DataSheet1.docx-0-Gene_name
Genes (40): UST, MXRA5, ZBTB16, ISG15, CTSB, CYBA, PCOLCE2, ERRFI1, SLC15A3, PSMB10, SLC1A3, C1QTNF7, GALNT15, BARD1, SLC43A2, ANGPTL5, VASH1, BST2, ADH1A, TSPAN8, IFI6, SDSL, STMN2, AGTR1, TNC, C1QTNF6, KLF9, C2, CMTM7, COL6A3, COL1A1, TIMP1, BEX2, THY1, SLPI, SGCA, H3-3B, SCARA5, LHFPL2, RSL24D1

Column: DataSheet1.docx-0-Gene_name_1
Genes (41): LYL1, NKG7, MX2, CD14, STAB1, COL15A1, COTL1, CD4, MFNG, CSF1R, PLEKHO2, COL3A1, SH2B3, FTL, FSCN1, CEMIP, C1QB, LAPTM5, TYROBP, C1QA, GNAI2, MOXD1, PLAAT4, HAVCR2, MMP9, FMO3, EPSTI1, ACP5, HCLS1, LTB, SLCO2B1, LGMN, CORO1A, SHANK3, FNDC1, TMEM176A, COL1A2, TMEM132A, CTSZ, PCOLCE, ITGB2

Column: DataSheet1.docx-0-Gene_name_2
Genes (29): APOC1, CD74, FOLR2, LUM, GAL, HLA-DMA, PFKFB4, HLA-DMB, FCN1, KRT31, CCL5, FBP1, IGLL1, GZMB, HLA-DPA1, MX1, IFI27, HLA-DQB1, CCL13, CCL18, DAB2, C1QC, CXCL9, TMEM176B, FCER1G, RNASE1, HLA-DQA1, SCAMP5, CXCL12
